Paper: PMC10874745
Gene lists read by software from the paper's tables and supplementary files (Rummagene). Names were converted to human gene symbols, whatever the organism studied; row order is not kept.

Column: mmc5.docx-0-Unnamed_0
Genes (10): ARL6IP5, ATP6AP2, ATP6V1G1, CD81, DEGS1, GOLT1B, NEMP2, REEP5, TMED2, TVP23B

Column: mmc6.docx-0-Gene_names
Genes (38): AADAT, ASAH1, ATP10D, ATP6V1G1, CAP2, CCNK, CEMIP, DEGS1, DST, EEF1A1, FUT1, GAPDH, GLIS3, GRM3, HBB, HDAC4, MAOA, MAPDA, MICAL3, MST1, NOC4L, NPAS3, ORC3, OSR1, PHB2, REEP5, REV3L, RIMS2, SETDB1, SGCZ, SMCHD1, SON, TENM2, THBS1, TMED2, TNPO1, ZMYM4, ZNF750
